Paper: PMC7318759
Source: Rummagene, which extracts columns of genes from supplementary tables. Genes are given as human symbols even where the study used another organism, and not in the table's order.

Column: 12711_2020_553_MOESM1_ESM.docx-1-Country
Caption: and distributed across nine European countries (from West to East and then North; Fig. **1**)  Additional file 1: Table S1. Details on the animals analysed and breeds investigated, including geographical distribution and phenotypic description. Table S2. Summary of whole-genome sequencing statistics. Table S3. Statistics on SNPs detected in this study. Table S4. Statistics on annotated SNPs. Annotation was performed with the Variant Effect Predictor (VEP) tool. Table S5. Statistics on the window selection analysis. Table S6. Groups of breeds/populations compared in the current study. Table S7. Statistics of the genome-wide window-based heterozygosity (HP) values and fixation index (FST) values. Table S8. Statistics of the genome-wide FST values between groups of pig breeds/populations based on 100-kb windows. Table S9. Pearson’s correlation coefficient (r) based on the frequency of the alternative allele. Table S10. Single SNP FST distances between pairs of pig populations. Table S11. Within-breed average pooled heterozygosity (HP) and fixation index (FST) values. Table S12. HP analysis. The genome windows at the extreme lower end of the distributions (99.95th percentile) are presented. Table S13. Single-breed FST analysis. The genome windows at the extreme lower end of the distributions (99.95th percentile) are presented. Table S14. Comparative FST analysis of breed groups. The genome windows at the extreme lower end of the distributions (99.95th percentile) are presented. Table S15. Putative deleterious variants that showed a marked allele frequency difference between pig breeds and wild boars (> v80% in one group, < 2 0% in the other, and vice versa). Table S16. Regions of signatures of selection identified by whole-genome resequencing data produced in this study and SNP chip data produced by Muñoz et al. [30]
Genes (5): SI HR F2 LTA STS

Column: 12711_2020_553_MOESM1_ESM.docx-14-Gene_name
Genes (45): CCDC18 SERPINE3 SLAMF1 MAVS PLCH2 ESD TMEM86B BDKRB2 CYB5R1 GBP1 PI3 FCAMR KCTD1 KLK11 A2ML1 ECI2 MRPL1 CGNL1 PRSS56 PEG3 TMEM235 FMN1 CARD6 TOGARAM2 UTP20 TRPV5 MASP1 RYR3 ANKDD1A KIF26A FANCI ZNF655 PHLPP1 SPEF1 LMTK2 SCCPDH IL2RA ZNF524 MMS22L BMPER C4A CRYBG1 ZNF550 VPS26B DPPA5

Column: 12711_2020_553_MOESM1_ESM.docx-15-Annotated_genes
Genes (9): WIF1 USP38 ANGPT1 PAPSS1 TRPM3 FAM204A GPR39 COMMD3 NCKAP5
